Gene lists read by software from the paper's tables and supplementary files (Rummagene). Names were converted to human gene symbols, whatever the organism studied; row order is not kept.

Genes (7): GAPDH, LEAP2, TLR2, TLR3, TLR4, TLR5, VDR
Column: main.nxml-Table_2-Unnamed_0

Paper: PMC11402547
